Paper: PMC11500312 (part 1 of 2)
Gene lists read by software from the paper's tables and supplementary files (Rummagene). Names were converted to human gene symbols, whatever the organism studied; row order is not kept.

Column: crc-24-0210_supplementary_tables_s2-4_suppst2-st4.xlsx-S2_TCGA_selected_genes-TCGA_data_selected_genes
Genes (42): ABCC9 ADRA1A AKAP19 ANGPT1 AOC3 ATP2B4 C3orf70 CAV1 COL4A6 CPNE6 DCHS2 EDNRA ERG FAT3 FGF10 FLNA GNAL HSPB8 IGSF1 JPH4 KY MAMLD1 METTL24 MPP2 MSRB3 MYH11 MYLK MYOCD NECAB1 PAK3 PRICKLE2 RAB9B RPE65 SLC2A4 SLC7A4 SORBS1 SRD5A2 SYNM SYNPO2 TNS1 TSPAN18 ZNF185

Column: crc-24-0210_supplementary_tables_s5-12_suppst5-st12.xlsx-S5_signficantly_varie_genes-Significantly_varying_genes_on_the_four_paths
Genes (540): ACP4 ACTL8 ADAMTS13 ADCK5 AFP AGAP6 AK5 AKR1D1 ALB AMH AMHR2 ANGPTL3 ANLN APOC1 APOC2 APOE ARHGAP11A ARHGDIG ARHGEF26 ARHGEF38 ARHGEF39 ASF1B ASIC3 ASNS ASPM ASPN ATAD3B ATG9B ATOH7 AURKA AURKB B3GNT4 B4GALNT4 BBC3 BIRC5 BIRC7 BLM BMP6 BRICD5 BUB1 BUB1B C10orf95 C1QTNF12 C20orf204 C21orf58 C2CD4C CAMK2N2 CAMKV CASKIN1 CATSPERQ CBX2 CBX4 CCDC150 CCDC78 CCDC83 CCL18 CCNA2 CCNB1 CCNB2 CCNE2 CCNL2 CDC20 CDC25C CDC45 CDC6 CDCA2 CDCA3 CDCA5 CDCA8 CDK1 CDKN2C CDKN3 CDT1 CELSR3 CEMP1 CENPA CENPE CENPF CENPI CENPK CENPM CENPU CEP55 CFAP157 CFAP65 CGREF1 CHMP4C CHTF18 CIMAP1D CIMIP2A CIT CKAP2L CKS2 CLDN3 CLEC18A CLEC18B CNIH2 COL10A1 COMP COX6C CPLX1 CPNE7 CPT1B CST2 CTU1 CYP2D6 CYP2D7 CYSRT1 DBNDD1 DCAF13 DCAF4L1 DCST2 DDIAS DDX39A DEPDC1B DIAPH3 DIPK1B DIRAS2 DLGAP5 DLL3 DLX1 DLX2 DMBX1 DNAH14 DNAH8 DNASE1L2 DNMT3B DSCC1 DTL DVL1 DYNLT2 DYNLT2B DYTN E2F1 E2F2 E2F5 EFCAB10 EFNA2 ELOC EME1 EME2 EN2 ENTR1 ENY2 EPHA10 ERCC6L ESCO2 ESPL1 ESRP1 EXO1 EZH2 F12 FAM111B FAM53A FANCA FBXL6 FBXO43 FEZF1 FGF17 FGFRL1 FOLH1 FOXD4 FOXD4L1 FOXD4L6 FOXG1 FOXH1 FOXM1 FOXN4 FOXS1 FSCN2 GABRD GAL GALR3 GBX2 GC GDF1 GDF9 GGCT GINS1 GNG13 GNL3 GPC2 GPR137C GPR19 GPRIN1 GSC GSDMB GTSE1 H1-4 H2AC12 H2AC14 H2AC16 H2AC17 H2AC21 H2AC25 H2AC4 H2AX H2BC13 H2BC15 H2BC17 H2BC26 H3C10 H3C12 H3C13 H3C14 H3C2 H3C3 H4C2 H4C4 H4C5 H4C8 H4C9 HAGHL HCN2 HELLS HELT HES4 HES6 HGH1 HJURP HMGB3 HMMR HOXB13 HOXC13 HOXC4 HOXC5 HOXC6 HOXC9 HPN HPX HRK HSD17B3 HSPD1 HSPE1 IL11 IL36RN INHA INSL5 IQGAP3 IRF7 ISX KAT2A KCNK12 KHDC4 KIF11 KIF14 KIF15 KIF18A KIF18B KIF20A KIF23 KIF2C KIF4A KIF4B KIFC1 KIFC2 KISS1R KLB KLF16 KLHL17 KLHL35 KMT5C KPNA2 KRT2 KRT72 KRT73 KRTAP5-1 LENEP LHX2 LHX3 LINGO3 LMNB1 LMNTD2 LMX1B LRFN1 LRFN2 LRGUK LRRC56 LSMEM1 LUC7L MAD2L1 MAD2L2 MADCAM1 MAK MAL2 MAMDC4 MAPK12 MAPK8IP2 MARCKSL1 MC1R MCM10 MDH1B MELK MEMO1 METTL26 MGAT4B MIOX MKI67 MND1 MNX1 MOV10L1 MRPS28 MRRF MSH5 MSI1 MSL3B MST1 MTERF3 MTFR2 MXD3 MYBL2 MYO1H NAT16 NCAPG NCAPH NDUFAF6 NEIL3 NEK2 NETO2 NHLH1 NICOL1 NKX2-3 NOP16 NOX4 NPIPB3 NSMCE2 NUF2 NUSAP1 NUTM2F OGT OIP5 ONECUT2 OR2B6 ORC1 ORC6 OTX1 P2RY11 PABPC1 PABPC1L PACSIN1 PAM16 PANX2 PAQR6 PARPBP PBK PCED1A PCLAF PDCD5 PDIA2 PIDD1 PIERCE1 PIGL PILRB PIMREG PKIB PKMYT1 PKP3 PLAC8L1 PLEKHN1 PLIN1 PLK1 POC1A POLQ POLR2H PPEF2 PPIAL4G PPP1R14B PPP1R35 PRC1 PRDM12 PROZ PRR22 PRR7 PRSS27 PSMG3 PTPRR PTTG1 PYCR1 PYCR3 RAB17 RAB26 RAC3 RACGAP1 RAD51 RAD51AP1 RAD54L RBIS RDM1 RELL2 RFC4 RGL2 RGS10 RGS11 RHPN1 RIPK2 RIPPLY3 RNASEH2A RNFT2 RPA4 RPGRIP1 RPL30 RPL36A RRM2 RRS1 RSKR RSPH10B2 RSRP1 RUMY1 RUMY2 RUMY4 RUVBL1 SAC3D1 SACK1H SAPCD2 SBK1 SCNN1D SCX SDS SEC31B SEPTIN4 SGO1 SHCBP1 SHMT2 SIM2 SKA1 SKA3 SLC10A5 SLC12A5 SLC17A4 SLC23A3 SLC24A5 SLC25A22 SLC25A27 SLC25A33 SLC26A1 SLC26A6 SLC34A3 SLC45A2 SLC51A SLC7A11 SLC7A13 SNRPF SNX22 SOX8 SPAG5 SPC24 SPC25 SPDYA SRCIN1 SS18L2 STMN1 STPG3 STX19 SULT1A3 SYCE2 SYP TACC3 TARBP1 TARP TBC1D3B TEDC1 TEDC2 TELO2 TERT TESMIN TEX19 THBS4 TICRR TIGD1 TIGD3 TIGD5 TK1 TLCD1 TLCD3B TLX1 TM4SF20 TM7SF2 TMC2 TMEM120B TMEM132A TMEM145 TMEM184A TMEM52 TMSB10 TNK2 TONSL TOP2A TOP6BL TPD52 TPRN TPX2 TRIB1 TRIB3 TRIM36 TRIM49 TRIM49D2 TRIP13 TROAP TSACC TSBP1 TSPAN13 TTC21A TTC29 TTK TTLL6 TUBB3 TXN UBE2C UBE2S UBE2T UBXN11 UCN UHRF1 ULBP1 ULK3 UQCC6 UQCRHL UTS2B VGF WDR62 WDR90 WDR97 WFIKKN1 XPO6 XRCC2 YJEFN3 ZBBX ZGLP1 ZGRF1 ZIC2 ZIC5 ZMYND10 ZMYND19 ZNF367 ZNF692 ZNF695 ZNF696 ZNF706 ZNHIT2 ZWINT

Column: crc-24-0210_supplementary_tables_s5-12_suppst5-st12.xlsx-S5_signficantly_varie_genes-Unnamed_3
Genes (173): ACP4 AKR1D1 ALB AMH ANGPTL3 APOC1 APOC2 APOE ARHGDIG ARHGEF26 ASIC3 ASPN AURKB BIRC5 BIRC7 C10orf95 C2CD4C CAMK2N2 CASKIN1 CBX2 CCDC78 CCDC83 CCL18 CCNA2 CDC25C CDCA5 CDKN3 CEMP1 CENPA CENPM CFAP65 CGREF1 CHTF18 CLDN3 CLEC18A CLEC18B CNIH2 COL10A1 COMP CPLX1 CPNE7 CTU1 CYSRT1 DBNDD1 DCST2 DEPDC1B DLX1 DLX2 EPHA10 EZH2 F12 FAM111B FGFRL1 FOLH1 FOXD4 FOXM1 FOXN4 GALR3 GGCT GNG13 GSC H1-4 H2AC17 H2AC25 H2BC26 H3C10 H3C12 H3C14 H4C2 H4C4 H4C5 HAGHL HES4 HES6 HJURP HOXC4 HOXC5 HOXC6 HPN HSD17B3 IL11 IRF7 KAT2A KIF4A KIFC2 KLB KLHL17 LMX1B LRFN1 LRGUK LRRC56 MAPK8IP2 MARCKSL1 MELK MIOX MNX1 MOV10L1 MSH5 MXD3 MYBL2 NEIL3 NICOL1 NKX2-3 NOP16 NOX4 ONECUT2 OR2B6 OTX1 PAQR6 PBK PCED1A PCLAF PDIA2 PIMREG PKP3 PLAC8L1 PLK1 PPP1R14B PRDM12 PRR22 PRR7 PTPRR PTTG1 PYCR1 RAB17 RAC3 RDM1 RHPN1 RNFT2 RPGRIP1 RRM2 SFRP4 SIM2 SKA3 SLC10A5 SLC23A3 SLC24A5 SLC25A22 SLC26A6 SLC34A3 SLC45A2 SLC7A11 SLC7A13 SLCO1A2 SNX22 SOX8 SPDYA STX19 TARP TEDC2 TERT THBS4 TLCD1 TM7SF2 TMEM130 TMEM145 TMEM184A TPRN TRIM36 TROAP TSACC UBE2C UCN ULBP1 ULK3 VGF WDR97 YJEFN3 ZGLP1 ZIC2 ZIC5 ZMYND10 ZNF692

Column: crc-24-0210_supplementary_tables_s5-12_suppst5-st12.xlsx-S5_signficantly_varie_genes-Unnamed_6
Genes (421): ACP4 ACTL8 ALOX15 AMH AMHR2 ANGPTL3 ANKRD13B ANKRD34B APBA2 ARHGDIG ARHGEF26 ARHGEF38 ASF1B ASNS ASPM ASPN ATAD3B ATOH7 AURKB B3GNT6 B4GALNT4 BARX1 BEND3 BICDL1 BIRC5 BPIFB2 BRICD5 BUB1B C10orf95 C21orf58 CACNA1D CAMK2N2 CAMKV CASKIN1 CATSPERQ CCDC154 CCDC40 CCDC78 CCNA2 CCNB1 CCNB2 CCNE2 CCNL2 CDC20 CDC25C CDC45 CDCA3 CDCA5 CDCA8 CDK1 CDKN2A CDKN3 CDR2L CELSR3 CEMP1 CENPA CENPF CENPM CENPU CEP55 CEP83 CFAP157 CFAP65 CGREF1 CHTF18 CIMIP2A CLDN3 CLEC18A CLEC18B COL10A1 COMP CPLX1 CPNE7 CPT1B CST2 CTNND2 CTU1 CYP2D7 CYSRT1 DBNDD1 DCAF13 DDX39A DEPDC1B DIAPH3 DIPK1B DIRAS2 DLGAP5 DLL3 DLX1 DLX2 DMBX1 DNAH14 DNAH8 DVL1 DYNLT2 DYTN E2F2 E2F5 EFCAB10 EME1 EN2 ENTR1 ENTREP2 EPB41L4B EPHA10 EZH2 F12 F2RL2 F5 FAM117B FAM53A FBXL6 FEZF1 FGFRL1 FOLH1 FOXA1 FOXB2 FOXD1 FOXD4 FOXD4L1 FOXH1 FOXL2 FOXM1 GAL GALR3 GBX2 GDF1 GDPD1 GGCT GHR GNL3 GPC2 GPR160 GRIN3A GSC GSDMA GTSE1 H1-5 H2AC12 H2AC17 H2AC21 H2AC25 H2BC13 H2BC15 H2BC17 H2BC26 H3C12 H4C2 H4C4 H4C5 HAGHL HES4 HGH1 HJURP HMMR HMX1 HOMER3 HOXB13 HOXC4 HOXC5 HOXC6 HPN HPX HSPD1 HSPE1 IL11 IL36RN IL38 IL40 INSL5 INSM1 IQGAP3 IRF7 ISX KAT2A KCNK12 KCNN4 KIF14 KIF18B KIF20A KIF4A KIFC1 KISS1R KLHL17 KLHL35 KMT5C KRT2 KRT75 KRTAP5-1 LAMC2 LHX2 LMNB1 LMNTD2 LMX1B LPCAT1 LRFN1 LRGUK LRRC56 LRTM2 LUC7L MACIR MAGED4 MAL2 MAMDC4 MAPK12 MAPK8IP2 MARCKSL1 MDH1B MELK METTL26 MEX3A MEX3D MGAT4B MGAT5B MIOX MKI67 MMP10 MNX1 MRPS28 MSH5 MSL3B MST1 MXD3 MYBL2 MYO19 MYT1 NCAPG NDUFAF6 NEIL3 NEK2 NETO1 NETO2 NEUROG2 NHLH1 NICOL1 NKX2-2 NKX2-3 NKX6-1 NOP16 NOX4 NUF2 NUP210 NUSAP1 NUTM2F NVL OGT OIP5 ONECUT2 OR2B6 OR51D1 OTP P2RX5 P2RY11 PAM16 PAQR6 PAX1 PBK PCED1A PCLAF PCSK6 PDCD5 PDIA2 PDX1 PILRB PIMREG PKMYT1 PKP3 PLAC8L1 PLEKHN1 PLK1 PLXNB3 POLR2H PPP1R14B PPP1R35 PPP3R2 PRAME PRDM12 PROZ PRR16 PRR7 PSMG3 PTK6 PTPRN2 PTTG1 PYCR1 PYCR3 QSOX2 RAB17 RAB26 RAC3 RAD54L RANBP17 RBIS RCC2 RDM1 REXO2 RGL2 RGS10 RGS11 RHPN1 RNASEH2A RNF208 RNFT2 RPA4 RPL30 RPL36A RRM2 RSPH10B2 RUMY2 RUMY4 RUVBL1 SAC3D1 SACK1H SAPCD2 SBK1 SCNN1D SCRT1 SGO1 SHISA2 SHMT2 SHOX2 SIM2 SKA1 SKA3 SLC12A8 SLC17A4 SLC24A5 SLC25A22 SLC25A27 SLC25A33 SLC25A37 SLC26A1 SLC26A6 SLC45A2 SLC7A11 SLCO1A2 SNRPF SNX22 SOX4 SOX8 SPAG5 SPC24 SPC25 SPDYA SPMAP2 SRCIN1 SS18L2 SSTR1 STEAP1 STIL STX19 TACC3 TARBP1 TARP TBC1D3B TBC1D3H TEDC2 TELO2 TERT TESMIN TEX19 TFAP4 THBS4 TIGD1 TIGD3 TK1 TLCD1 TLCD3B TLX1 TMEM120B TMEM132A TMEM145 TMEM184A TMEM45B TMEM52 TMEM59L TNFRSF18 TNN TOP2A TP53INP1 TPRN TPX2 TRIB1 TRIB3 TRIM36 TRIP13 TROAP TSACC TSPAN13 TTK TTLL6 TTYH3 TUBB3 TWIST1 TXN UBE2C UBE2E3 UBE2S UBE2T UCN ULBP1 ULK3 UQCC6 UQCRHL VAV2 VAX1 VAX2 VGF WDR90 WDR97 WNT10B YJEFN3 YPEL1 ZGLP1 ZIC2 ZIC5 ZMYND19 ZNF419 ZNF467 ZNF692 ZNF695

Column: crc-24-0210_supplementary_tables_s5-12_suppst5-st12.xlsx-S5_signficantly_varie_genes-Unnamed_9
Genes (406): ACTL8 ADAMTS16 ALOX15 AMH ANGPTL3 ANKRD13B ANKRD34B APBA2 ARHGAP11A ARHGDIG ARHGEF26 ARHGEF38 ASF1B ASNS ASPM ASPN ATAD3B ATG9B ATOH7 AURKA AURKB B3GNT6 B4GALNT4 BARX1 BEND3 BGN BIRC5 BLM BUB1 BUB1B C10orf95 C21orf58 C2CD4C CACNA1D CAMKV CASKIN1 CBX2 CBX3 CCDC154 CCDC18 CCDC40 CCDC78 CCNA2 CCNB1 CCNB2 CCNE2 CCNL2 CDC20 CDC25C CDC45 CDCA2 CDCA3 CDCA5 CDCA8 CDK1 CDKN2A CDKN3 CDR2L CDT1 CELSR3 CENPA CENPE CENPF CENPK CENPM CENPU CEP55 CEP83 CFAP157 CFAP65 CGREF1 CHTF18 CIT CKAP2L CLDN3 CLEC18A CLEC18B COL10A1 COL1A1 COMP CPLX1 CPNE7 CST2 CTHRC1 CTNND2 CXCL14 DBNDD1 DCAF13 DDX39A DEPDC1B DIAPH3 DIRAS2 DLGAP5 DLL3 DLX1 DLX2 DMBX1 DNAH14 DNAH8 DYNLT2 DYTN E2F2 E2F5 EFCAB10 EFNA2 EME1 EN2 ENTR1 ENTREP1 ENTREP2 EPHA10 ERCC6L ESPL1 EXO1 EZH2 F12 F2R F2RL2 F5 FAM111B FAM117B FAM53A FANCA FAP FBXL6 FEZF1 FGFRL1 FOLH1 FOXA1 FOXB2 FOXD1 FOXL2 FOXM1 FOXS1 GAL GBX2 GDF1 GDPD1 GGCT GNL3 GPC2 GPR160 GRIN3A GSC GSDMA GTSE1 H1-4 H1-5 H2AC14 H2AC15 H2AC16 H2AC17 H2AC21 H2AC25 H2BC15 H2BC17 H2BC26 H3C12 H3C2 H3C3 H4C2 H4C4 H4C5 HAGHL HASPIN HELT HES4 HJURP HMMR HNRNPAB HOMER3 HOXC4 HOXC5 HOXC6 HPN HPX HSPD1 HSPE1 IAPP IL11 INHBA INSL5 INSM1 IQGAP3 IRF7 ISX ITGBL1 KAT2A KCNK9 KCNN4 KIF14 KIF15 KIF18A KIF18B KIF20A KIF23 KIF2C KIF4A KIF4B KIFC1 KISS1R KLHL17 KLHL35 KPNA2 KRT75 KRTAP5-1 LAMP5 LHX2 LINGO3 LMNB1 LMX1B LPCAT1 LRFN1 LRGUK LRRC56 MACIR MAD2L1 MAK MAL2 MARCKSL1 MCM10 MELK MEX3A MEX3D MGAT4B MGAT5B MIOX MKI67 MMP10 MMP11 MND1 MNX1 MRPS28 MSH5 MSL3B MTFR2 MXD3 MYBL2 MYO19 NCAPG NCAPH NDUFAF6 NEIL3 NEK2 NETO1 NETO2 NKX2-2 NKX2-3 NKX6-1 NOP16 NOX4 NUF2 NUP210 NUSAP1 OGT OIP5 ONECUT2 OR2B6 OR51D1 ORC6 OTOR OTP P2RX5 PAQR6 PAX1 PBK PCED1A PCLAF PCSK6 PDCD5 PDIA2 PDX1 PIMREG PKIB PKMYT1 PKP3 PLEKHN1 PLK1 PLXNB3 POLQ POLR2H PPP1R14B PPP1R35 PPP3R2 PRAME PRC1 PRDM12 PRG4 PROZ PRR16 PRR7 PRSS27 PTK6 PTTG1 PYCR1 QSOX2 RAB17 RAB26 RAC3 RAD51AP1 RAD54L RANBP17 RCC2 REXO2 RGL2 RGS10 RGS11 RHPN1 RPL36A RRM2 RUMY1 RUMY2 RUMY4 RUVBL1 SACK1H SAPCD2 SBK1 SFRP4 SGO1 SHCBP1 SHISA2 SHMT2 SHOX2 SIM2 SKA1 SKA3 SLC12A8 SLC22A11 SLC24A5 SLC25A22 SLC25A27 SLC25A33 SLC25A37 SLC26A1 SLC26A6 SLC45A2 SLC6A20 SLC7A11 SLCO1A2 SNRPF SNX22 SOX4 SPAG5 SPC24 SPC25 SPDL1 SPDYA SPMAP2 SRCIN1 SSTR1 STIL STMN1 STX19 TACC3 TARBP1 TARP TEDC2 TERT TESMIN TEX19 THBS4 TK1 TLCD1 TMEM120B TMEM132A TMEM184A TMEM45B TOP2A TP53INP1 TPX2 TRIB1 TRIB3 TRIM36 TRIP13 TROAP TSACC TSPAN13 TTK TTLL6 TTYH3 TUBB3 TWIST1 TXN UBE2C UBE2E3 UBE2S UBE2T UCN UHRF1 ULBP1 ULK3 UQCC6 UQCRHL VAV2 VAX1 VAX2 WDR90 WNT10B YPEL1 ZIC2 ZIC5 ZMYND19 ZNF419 ZNF467 ZNF692 ZNF695

Column: crc-24-0210_supplementary_tables_s5-12_suppst5-st12.xlsx-S7_Path_AC_BEAM_genes-Genes_differentially_expressed_between_Paths_A_and_C
Genes (96): ACTRT3 ADGRL2 ADH1C AGPAT1 ALAD ALDH2 ALDH3A2 ANTXR2 ANXA4 ARHGAP44 ATAD1 BDH2 BTG3 C19orf12 CALM1 CCDC81 CD36 CDK6 CHMP1A CMBL CPEB3 CYB5R2 CYP1B1 CYP2U1 DACH2 DISP1 DLGAP1 EAF2 EEF2K EFHD2 EML2 FAM107B FOXN1 GALM GLIPR2 GPM6B GPR155 HHIPL2 HMGN5 HPS1 HPSE2 IGF1 IKBKE IL17RE ITM2C ITPK1 JAM3 KCNE3 KLHDC8B LDAH LHFPL1 LONRF1 LYRM9 MME MMP28 MOB3A MRO MSRB1 NBL1 NIPAL3 PHOSPHO1 PHYHIPL PID1 PLAG1 PLCL1 PMEL PPFIBP2 PRPS2 PRRG1 PTEN PUDP PYGL RASSF6 RDH5 RNASE4 RTL8B RYR2 SELENOW SEMA3E SHISA9 SLC18B1 SLC1A3 SLC66A3 SOCS2 STK26 SYNGR1 TCAF2 TMEM107 TMEM132B TMT1A TNFRSF19 TTC23 VXN WFS1 YBX2 ZNF578

Column: crc-24-0210_supplementary_tables_s5-12_suppst5-st12.xlsx-S7_Path_AC_BEAM_genes-Unnamed_1
Genes (67): ABHD14A ADHFE1 AFF3 ALDH4A1 ALOX15B ANG ANPEP AZGP1 BLVRB BORCS6 BRINP3 C1orf115 CCDC152 CDKN2C COL25A1 DEF6 DGKA DLG2 DTX2 EHHADH ESPN EXTL2 FAM3B FBXL16 FMO5 FXYD3 GGT7 GSTO2 HSD17B6 HSPB1 LDHD MORN5 MPPED2 MT1E MT1G MT1X MT2A NAT1 NCAPD3 NMRK1 NOSTRIN P3H2 PC RAB27A RILP SCIN SELENBP1 SELENOP SEMA3F SEMA4G SIGLEC1 SIRT4 SLC16A9 SLC26A3 SLC38A4 SLC67A1 SRARP STXBP6 SYT1 TMBIM1 TMEM132D TMEM220 TMEM53 TNK1 TRAPPC1 VGLL3 ZNF18

Column: crc-24-0210_supplementary_tables_s5-12_suppst5-st12.xlsx-S7_Path_AC_BEAM_genes-Unnamed_2
Genes (204): ABCC8 ADPRH ADRA2C ALDH1L1 AMD1 APH1B ARSD ARSL AS3MT ATP1A1 ATP2A3 BCO1 BMP7 BPIFB2 C1RL C2 C22orf42 CA8 CACNA1B CACNA2D1 CADM4 CD177 CD302 CD46 CDC40 CDCA7L CDCP1 CDO1 CEACAM1 CGNL1 CHMP4A CNTNAP3 COCH COL22A1 COMMD6 CPNE8 CRACR2A CRPPA CSTF2T CTDP1 CUX2 DDX52 DPY19L1 DUSP11 ECHDC1 EDAR EIF3L EMC1 EPHA5 ERBIN ESRRG FAM135A FAM149A FAM3D FMN1 FMOD FOXE1 FRK FRMD4A GALNT14 GALNT5 GHR GLB1L GLRB GLRX GPR39 GPX7 GRAMD2A GREM2 GYG2 HHAT HHIP HNF1B HS6ST2 HSBP1 HSD11B2 HTATIP2 ID2 IFNAR1 IFNGR1 IL10RB IL20RA INPP1 INTS6 IRX3 ISM2 ISOC1 ITPR1 JADE1 JHY KCNN4 KCNQ1 KIF13B LAMC2 LANCL3 LCORL LDOC1 LNX1 LPAR6 LRAT LYSMD3 MACROD2 MAGED4 MAGED4B MANSC1 MAPK13 MDFI MSX2 MYCL NAP1L5 NATD1 NEXMIF NFIB NHLRC3 NINL NOVA1 NR4A2 NT5DC1 NUS1 OSBPL7 PABPC5 PAK6 PALS1 PARP11 PDE6A PDE6B PDE8A PGCKA1 PLIN2 PPP1R1B PRKACB PROM2 PRSS16 PSMD5 PTGS2 PXN QDPR QPCT RABEP1 RAPGEF3 RASD1 RASSF9 RBM24 RBM26 RFPL2 RIPPLY2 RNF141 RNF212 RSL24D1 SCN3B SEC63 SEMA4B SEMA6A SERPINA1 SF3A1 SFRP1 SFXN5 SH3RF2 SHB SLC15A1 SLC16A11 SLC22A3 SLC27A6 SLC44A3 SNX14 SORL1 SOX2 SOX9 SPATS2L SRBD1 ST6GAL1 STXBP5L SUGT1 SUSD1 SYNJ2BP TAF8 TAOK3 TFEB TGDS TLCD3A TM2D3 TMC1 TMEM181 TMEM63A TMSB4Y TPT1 TRIM2 TRIM38 TSPAN6 TTLL2 TUBA3C TUBA3D TUBA3E TUBD1 UFL1 UGGT1 VPS36 VSIG10L VWA2 XK ZC4H2 ZNF44 ZNF662 ZNF750

Column: crc-24-0210_supplementary_tables_s5-12_suppst5-st12.xlsx-S7_Path_AC_BEAM_genes-Unnamed_3
Genes (509): ABI2 ACOT11 ACOX2 ACSS3 ACTG2 ACTN1 ADAMTS9 ADCY5 ADIRF ADRA1A AFF2 AGPS AK1 AKAP11 ALDH9A1 ANAPC16 ANK2 ANKRD40 ANKRD42 ANO5 ANXA1 ANXA6 APBB1 API5 APOBEC3F ARB2A ARHGEF17 ARHGEF19 ARHGEF28 ARHGEF4 ARHGEF9 ARID4A ARK2C ARMCX1 ARMH4 ASB2 ATCAY ATF6 ATG5 ATP1B1 ATP1B3 ATP2B4 ATRNL1 ATXN1 B3GALNT1 B3GALT2 B3GNT9 BAG2 BAG5 BBS2 BCL11A BEND5 BEX1 BHMT2 BNIP3L BTBD3 C14orf132 C22orf23 C22orf39 CA12 CACHD1 CACNA1C CACNB2 CACNB4 CALM2 CAND2 CAPN6 CAST CC2D2A CCDC122 CCDC91 CCL28 CCNJL CDADC1 CDKL2 CELSR2 CEP162 CES1 CFAP300 CHRDL1 CIB2 CIBAR1 CIDEB CIRSR CNN1 CNOT7 COG2 COG6 COMMD8 COPS2 CPAMD8 CREG1 CSDE1 CTIF CTTNBP2 CWC22 CWC27 CWF19L2 CYBRD1 CYP20A1 CYP7B1 DAB1 DAZAP2 DCBLD2 DCHS1 DCHS2 DCP1B DDX24 DENND2B DES DIMT1 DIS3 DIS3L DMKN DNAAF9 DNAJB5 DNAJC18 DNTTIP2 DOCK1 DOP1A DSC3 DSCAML1 DUSP1 DYNC1I1 DZIP1 EBF4 EFCAB14 EFR3A EID1 EIF4ENIF1 ELAVL3 ELP4 EMILIN3 EPHB6 ETV6 EVC EVC2 EYA4 FADS1 FAM169A FAM181B FAM184A FAM229B FAS FAT3 FAXC FAXDC2 FBLIM1 FBXL17 FBXL22 FBXO2 FBXO7 FCER1A FCN2 FEM1B FER FERMT1 FES FLNA FLNC FLRT2 FMN2 FNDC3A FNDC3B FRMD6 FST FTO FUT4 FZD10 GAB1 GANC GLI2 GLI3 GLT1D1 GNAL GNAO1 GNB5 GOPC GPALPP1 GPR135 GPR156 GPR161 GPR62 GPX3 GRAMD1B GYG1 HACD1 HADHA HCN4 HHIPL1 HNMT HOXD13 HSF2 HSPA13 HSPB8 IGFBP6 IGSF9B IL17RA IL27RA INPP5F INSYN1 IPO11 IPO5 IRAK1BP1 ISL1 ITFG2 ITGA3 ITGB1 ITGB8 ITPKB ITPRIP JPH2 KCNG1 KCNIP3 KCNK3 KCNMB1 KCNQ3 KCNS1 KCTD1 KIAA1210 KIAA1217 KIF5B KIZ KLHL5 KPNA3 KPNA5 LAMB2 LDHB LMOD1 LPAR1 LPCAT2 LRFN5 LRRC34 LRRC49 LRRC8A LRRK1 LUZP1 LYRM2 MAGEE1 MAGEE2 MAP10 MAP3K20 MAP3K7 MAP7D3 MARF1 MARVELD1 MASP1 MBD5 MBNL2 MCC MDFIC MGLL MPDZ MPHOSPH8 MPL MPV17L MRAP2 MRAS MRGPRF MSANTD4 MSRB3 MTO1 MTURN MTUS1 MYH11 MYLK MYOCD MYOZ3 NACAD NBAS NCKAP5L NCOA4 NDE1 NDUFAF4 NEBL NEDD9 NEFL NHLRC4 NLGN4Y NNT NOTCH1 NPTN NR3C1 NSG1 NT5DC2 NTF3 NTN1 NTN4 NUDT21 NYAP1 OAT OGFOD1 OGFRL1 ORC3 OSBPL9 P3H3 PABPC4L PAM PCM1 PCP4 PCP4L1 PCSK9 PCYOX1 PCYT1B PDE4D PDGFC PDLIM3 PDPN PDZRN3 PDZRN4 PECR PEDS1 PEG3 PELI2 PGM1 PGM5 PHIP PIBF1 PKN2 PLCB1 PLEKHA3 PLRG1 PNMA8A PNRC1 POGLUT1 POGLUT3 POPDC1 PPP1CB PPP1R3C PPP3CB PRDM11 PRDM2 PRDM5 PRICKLE2 PRIMA1 PRKAR1A PRKD3 PRKN PROK1 PRPF8 PRUNE2 PTCHD1 PTGER3 PTGFRN PYGO1 QRSL1 RAB34 RAB8B RABGAP1 RAI2 RAP1B RASD2 RBFOX3 RBMS1 RCBTB2 REEP1 REEP2 RERG REV3L RFX7 RGMA RGS12 RGS22 RIC3 RILPL2 RIMS4 RIN2 RNF180 RNF217 ROR1 ROR2 RPRD1A RPRM RSBN1 RTF1 RWDD1 RYR1 SCRG1 SCRN1 SDHD SEC62 SERTAD2 SERTAD4 SETBP1 SETDB2 SF3A3 SH3PXD2A SHISAL1 SIK3 SIX2 SLC16A5 SLC25A12 SLC35G1 SLC46A3 SLC4A3 SLC60A2 SLC8A1 SLU7 SMAD2 SMAD3 SMAD9 SMARCA1 SMIM3 SMIM8 SMOC1 SNPH SNX7 SOD3 SORBS1 SORBS2 SOS2 SOX30 SPEG SPOP SRD5A2 SRRM4 SSBP2 SSPN SSX2IP ST13 STARD4 STEAP3 STK33 STUM STXBP4 STXBP5 SUCLG1 SUPT3H SVIL SYDE2 SYNM SYNPO2 TACC1 TAF9B TBC1D10A TBC1D19 TBCK TCEAL2 TCF12 TCF7L2 TCP11L1 TEAD1 TENM2 TES TGOLN2 THG1L THSD1 TIMM10B TIMP4 TMEM106B TMEM117 TMEM154 TMEM158 TMEM229A TMEM35A TMOD1 TMTC1 TNFRSF10D TNKS TNS1 TPM1 TPP2 TRPC1 TRPC4 TRPV4 TSPAN2 TTBK1 TTC28 TTC7A TUBA1A TUBG2 TYW3 UBE2QL1 UBL3 UBR3 UBXN10 UFSP2 USP2 USP34 VANGL2 VASP VIT VPS13D VPS35L VWA8 WBP4 WDR36 WLS WNT5B WRN ZC3H12B ZC3H13 ZDBF2 ZDHHC15 ZFAND5 ZKSCAN7 ZMYND11 ZNF219 ZNF292 ZNF331 ZNF391 ZNF454 ZNF486 ZNF512 ZNF516 ZNF561 ZNF658 ZNF660 ZNF709

Column: crc-24-0210_supplementary_tables_s5-12_suppst5-st12.xlsx-S7_Path_AC_BEAM_genes-Unnamed_4
Genes (62): ALOX15 ANKRD34B APBA2 ARHGEF38 B3GNT6 B4GALNT4 BARX1 BEND3 CACNA1D CCDC154 CDR2L CST2 DIRAS2 DLL3 DLX1 EN2 ENTREP2 F5 FOXB2 FOXD1 GPR160 GRIN3A IL40 INSM1 KLHL35 KRT75 LMNB1 LPCAT1 MARCKSL1 MEX3A MGAT5B MYT1 NETO2 NKX2-2 NKX6-1 NUP210 NVL OR51D1 OTP P2RX5 PAX1 PLXNB3 PPP3R2 PRAME PTK6 QSOX2 RCC2 REXO2 RGS10 SHISA2 SOX4 SPMAP2 SRCIN1 TESMIN TMEM45B TMEM59L TP53INP1 TTYH3 UBE2E3 VAX1 VAX2 ZNF467

Column: crc-24-0210_supplementary_tables_s5-12_suppst5-st12.xlsx-S7_Path_AC_BEAM_genes-Unnamed_5
Genes (58): AFP AKR1D1 ALB APOC1 APOE ARHGEF39 AURKB BIRC7 BMP6 CCDC83 CDCA3 CDT1 DNASE1L2 DSCC1 EFNA2 FAM111B FOXG1 FOXH1 FOXN4 GABRD GC GNG13 GPR137C H3C13 H3C14 HES6 HOXC13 HOXC9 KIFC2 KLB KRT72 KRT73 LRFN2 LSMEM1 MC1R MOV10L1 MXD3 MYO1H ORC6 OTX1 PACSIN1 PIGL PLIN1 POC1A RAD51 RIPK2 RNFT2 RPGRIP1 SLC10A5 SLC34A3 SLC51A SLC7A13 TM4SF20 TRIM49D2 UTS2B VGF XPO6 ZMYND10

Column: crc-24-0210_supplementary_tables_s5-12_suppst5-st12.xlsx-S9_Path_AB_BEAM_genes-Genes_differentially_expressed_between_Paths_A_and_B
Genes (482): ACOT11 ACOX2 ACSBG1 ACSS3 ACTC1 ACTG2 ADAMTS9 ADGRB3 ADPRH ADRA1D AFAP1L2 AFF2 AGPAT4 AJAP1 AKAP19 ALDH1A2 ANGPT1 ANGPTL1 ANKRD35 ANKRD53 ANO4 ANTXR2 ANXA1 AOX1 APBB1 APOBEC3C APOBEC3D APOBEC3F APOBEC3G APOL1 ARHGAP22 ARHGAP23 ARHGEF4 ARK2C ARL4D ARMCX1 ARMCX2 ASB2 ASPA ATCAY ATOH8 ATP1A2 ATP1B1 AXIN2 B3GALT2 B3GNT8 B3GNT9 B4GALNT1 BCAS3 BDH2 BDKRB2 BEND5 BEND6 BMP7 BMPER BNIP3L C12orf75 C16orf89 C3orf18 CA11 CA8 CABP1 CACNB4 CAND2 CAPN6 CASQ1 CCBE1 CCDC178 CCDC8 CCDC85A CCNJL CD207 CD300LG CD40 CD44 CD59 CDC42EP4 CDH23 CDIP1 CDO1 CEND1 CES1 CFAP300 CHRFAM7A CHST15 CHST2 CKM CKMT2 CLDN11 CLEC9A CLIC6 CLVS2 CMTM5 CNN1 CNN2 CNTFR CNTNAP3 COL13A1 COL23A1 COL4A6 COX7A1 CPNE6 CPXM1 CRTAC1 CRY2 CTF1 CTSB CX3CL1 CYP11A1 CYP27A1 CYP27C1 DAAM2 DCAF12L2 DENND2C DES DGLUCY DIRAS3 DMKN DOK4 DPT DRC11 DRD1 DSCAML1 DTX4 DUSP26 DYSF EFNB1 EID3 EMILIN3 EPB41L4A EPHA2 EPHB1 ERC2 ESPNL ETNK2 ETS2 EVA1C EVC2 EYA4 FABP3 FAIM2 FAM107A FAM124A FAM153A FAM178B FAM181B FAM184A FAM90A1 FAXDC2 FBLN1 FBXO17 FBXO32 FCRLB FERMT1 FES FGFR2 FHL2 FLNC FLRT3 FMO4 FOXC1 FREM2 FZD10 GALNT5 GALNT9 GAS1 GASK1A GCK GCOM1 GDF10 GFRA2 GJA1 GJC2 GLI3 GLIS1 GNAZ GPRC5B GPX3 GPX7 GRIA3 GRIN2A GSTM4 GSTM5 GSTP1 HAAO HACD1 HAPLN2 HFE HIF3A HMGCLL1 HOGA1 HOXA7 HOXB2 HOXD11 HOXD13 HR HS6ST2 HSPB6 HSPB8 ID3 IGSF1 IGSF11 INPP1 INSYN1 INSYN2A IP6K3 IRS1 ISM2 ITGA2 ITGA3 ITGB4 ITGB8 ITM2B ITM2C ITPRIPL1 JADE1 JHY JPH2 JPH4 KBTBD12 KCNIP1 KCNIP3 KCNK3 KCNMB1 KCNQ5 KIAA1210 KLHL2 KLHL29 KNDC1 KY L1CAM L3MBTL4 LACC1 LAMB2 LCA5 LCAT LDB3 LDHB LGALS3 LGALS3BP LGI3 LGR6 LIPE LPA LRP4 LURAP1 LYNX1 MAGED4B MAL MAMLD1 MAN1A1 MAP1A MCC MEIS2 MOB3C MPP2 MPZ MRAP2 MROH7 MRPS18A MSRA MTMR10 MYH11 MYL9 MYOCD MYORG NAB2 NACAD NAP1L5 NCKAP5L NDRG2 NECAB1 NFIA NGFR NINL NIPAL4 NOTCH1 NPAS4 NRG1 NRG2 NRTN NRXN1 NT5E NTF3 NTN1 NTN4 NTRK3 NUDT7 NYAP1 NYNRIN OAT OLFML3 OXER1 P2RX1 P2RX2 P3H3 PAGE4 PAK5 PARD6G PARM1 PCDH7 PCP4 PCP4L1 PCSK2 PCYT1B PDE4A PDE7B PDK2 PDK4 PDLIM4 PDPN PDZRN4 PENK PGAP4 PGM5 PGRMC1 PIPOX PITPNM3 PLAAT5 PLAG1 PLCD1 PLEKHG3 PLEKHG5 PLIN2 PLIN4 PLN PLP1 PLP2 PLXNA2 PMP2 PNCK POLR3GL POPDC1 POU2AF1 POU2AF3 PPARGC1A PPP1R3C PRDM8 PRIMA1 PRKCQ PROK1 PROM1 PRPH2 PRRX2 PRSS12 PRSS16 PRX PSTPIP2 PTCHD1 PTGDS PTGS2 PYGM QPRT RAB34 RADX RARRES1 RASD2 RBFOX1 RBFOX3 RBM24 RBM38 RBP1 RCAN2 RCBTB2 REEP2 RGMA RGN RHBDL3 RHOB RIMS3 RNASE4 RND2 RNF112 RNF175 ROBO1 ROR2 RPE65 RPRM RRAS RSPO2 RSPO3 S100A16 S100B SAMD12 SATB1 SCARA5 SCN2B SCN3B SCPEP1 SCUBE3 SERP2 SERPINA5 SERPINB1 SGCA SHB SHF SHISAL1 SIX2 SLC16A5 SLC22A17 SLC27A6 SLC2A4 SLC2A9 SLC38A5 SLC40A1 SLC6A16 SLITRK2 SMARCD3 SMOC1 SNAI2 SNAP25 SOCS3 SOD3 SOX10 SOX15 SOX7 SPART SPATA18 SPEG SPMIP6 SPRY2 SPRY3 SRD5A2 SRPX ST6GALNAC2 ST6GALNAC4 STAC STAT6 STEAP3 STOX2 STXBP5L SYNE1 SYNM SYT10 TAMALIN TCEAL2 TCF21 TCF7 TCN2 TENM2 TENT5B THSD4 THSD7B TIPARP TMEM132C TMEM158 TMEM237 TMEM243 TMEM35A TMEM71 TMIE TNFRSF10D TPM2 TPSG1 TRIM2 TRIM34 TRIM38 TRIM6 TRIP10 TRIP6 TRO TUBG2 UBXN10 USP2 USP44 VANGL2 VIT VPS36 VWA5A XK XKR5 ZC4H2 ZDHHC15 ZNF185 ZNF215 ZNF257 ZNF454 ZNF516 ZNF655 ZNF660 ZNF711 ZNF853

Column: crc-24-0210_supplementary_tables_s5-12_suppst5-st12.xlsx-S9_Path_AB_BEAM_genes-Unnamed_1
Genes (13): ASPN CHST1 COL3A1 COL5A2 HEYL INHBA ITGA11 NOTCH3 PLXDC1 POSTN SFRP4 STMN2 TMEM130
